Paper: PMC6886578 (part 2 of 3)
Gene lists read by software from the paper's tables and supplementary files (Rummagene). Names were converted to human gene symbols, whatever the organism studied; row order is not kept.

Column: NIHMS1541485-supplement-3.xlsx-SuppTable2-GeneSets-Unnamed_10
Caption: 50, Top RH4 CR TFs (n = 13). All gene sets are available in **Supplementary Table 2**
Genes (1423): ADNP, ADNP2, AHR, AHRR, ALX1, ALX3, ALX4, AR, ARGFX, ARID3A, ARID3B, ARID3C, ARID4A, ARID4B, ARID5A, ARID5B, ARNT, ARNT2, ARX, ASCL1, ASCL3, ASCL4, ASCL5, ATF1, ATF3, ATF4, ATF5, ATF6, ATF6B, ATF7, ATOH1, ATOH7, ATOH8, BACH1, BACH2, BARHL1, BARHL2, BARX1, BARX2, BATF, BATF2, BATF3, BBX, BCL11A, BCL11B, BCL3, BCL6, BCL6B, BHLHA15, BHLHA9, BHLHE22, BHLHE23, BHLHE40, BHLHE41, BMAL1, BMAL2, BNC1, BNC2, BSX, CASZ1, CDC5L, CDX1, CDX2, CDX4, CEBPA, CEBPB, CEBPD, CEBPE, CEBPG, CIC, CNOT4, CRAMP1, CREB1, CREB3, CREB3L1, CREB3L2, CREB3L3, CREB3L4, CREB5, CREBL2, CREBZF, CREM, CRX, CSRNP1, CSRNP2, CSRNP3, CTCF, CTCFL, CUX1, CUX2, DBP, DBX1, DBX2, DDIT3, DEAF1, DLX1, DLX2, DLX3, DLX4, DLX5, DLX6, DMBX1, DMRT1, DMRT2, DMRT3, DMRTA1, DMRTA2, DMRTB1, DMRTC1B, DMRTC2, DMTF1, DNAJC1, DNAJC2, DPRX, DRGX, DUX1, DUX3, DUX4, DUX5, DUXA, E2F1, E2F2, E2F3, E2F4, E2F5, E2F6, E2F7, E2F8, E4F1, EBF1, EBF2, EBF3, EBF4, EGR1, EGR2, EGR3, EGR4, EHF, ELF1, ELF2, ELF3, ELF4, ELF5, ELK1, ELK3, ELK4, EMX1, EMX2, EN1, EN2, EOMES, EPAS1, ERF, ERG, ESR1, ESR2, ESRRA, ESRRB, ESRRG, ESX1, ETS1, ETS2, ETV1, ETV2, ETV3, ETV3L, ETV4, ETV5, ETV6, ETV7, EVX1, EVX2, FERD3L, FEV, FEZF1, FEZF2, FIGLA, FIZ1, FLI1, FOS, FOSB, FOSL1, FOSL2, FOXA1, FOXA2, FOXA3, FOXB1, FOXB2, FOXC1, FOXC2, FOXD1, FOXD2, FOXD3, FOXD4, FOXD4L1, FOXD4L3, FOXD4L4, FOXD4L5, FOXD4L6, FOXE1, FOXE3, FOXF1, FOXF2, FOXG1, FOXH1, FOXI1, FOXI2, FOXI3, FOXJ1, FOXJ2, FOXJ3, FOXK1, FOXK2, FOXL1, FOXL2, FOXM1, FOXN1, FOXN2, FOXN3, FOXN4, FOXO1, FOXO3, FOXO4, FOXO6, FOXP1, FOXP2, FOXP3, FOXP4, FOXQ1, FOXR1, FOXR2, FOXS1, GABPA, GATA1, GATA2, GATA3, GATA4, GATA5, GATA6, GATAD1, GATAD2A, GATAD2B, GBX1, GBX2, GCM1, GCM2, GFI1, GFI1B, GLI1, GLI2, GLI3, GLI4, GLIS1, GLIS2, GLIS3, GMEB1, GMEB2, GRHL1, GRHL2, GRHL3, GSC, GSC2, GSX1, GSX2, GTF3A, GZF1, HAND1, HAND2, HBP1, HDX, HELT, HES1, HES2, HES3, HES4, HES5, HES6, HES7, HESX1, HEY1, HEY2, HEYL, HHEX, HIC1, HIC2, HIF1A, HIF3A, HINFP, HIVEP1, HIVEP2, HIVEP3, HLF, HLX, HMBOX1, HMG20A, HMG20B, HMGA1, HMGA2, HMGXB3, HMGXB4, HMX1, HMX2, HMX3, HNF1A, HNF1B, HNF4A, HNF4G, HOMEZ, HOPX, HOXA1, HOXA10, HOXA11, HOXA13, HOXA2, HOXA3, HOXA4, HOXA5, HOXA6, HOXA7, HOXA9, HOXB1, HOXB13, HOXB2, HOXB3, HOXB4, HOXB5, HOXB6, HOXB7, HOXB8, HOXB9, HOXC10, HOXC11, HOXC12, HOXC13, HOXC4, HOXC5, HOXC6, HOXC8, HOXC9, HOXD1, HOXD10, HOXD11, HOXD12, HOXD13, HOXD3, HOXD4, HOXD8, HOXD9, HSF1, HSF2, HSF4, HSF5, HSFX1, HSFY1, ID1, ID2, ID3, ID4, IKZF1, IKZF2, IKZF3, IKZF4, IKZF5, INSM1, INSM2, IRF1, IRF2, IRF3, IRF4, IRF5, IRF6, IRF7, IRF8, IRF9, IRX1, IRX2, IRX3, IRX4, IRX5, IRX6, ISL1, ISL2, ISX, JDP2, JUN, JUNB, JUND, KLF1, KLF10, KLF11, KLF12, KLF13, KLF14, KLF15, KLF16, KLF17, KLF2, KLF3, KLF4, KLF5, KLF6, KLF7, KLF8, KLF9, KMT2A, KMT2D, LBX1, LBX2, LEF1, LEUTX, LHX1, LHX2, LHX3, LHX4, LHX5, LHX6, LHX8, LHX9, LMX1A, LMX1B, LRRFIP1, LRRFIP2, LYAR, LYL1, MAF, MAFA, MAFB, MAFF, MAFG, MAFK, MAX, MAZ, MBD1, MEF2A, MEF2B, MEF2C, MEF2D, MEIS1, MEIS2, MEIS3, MEOX1, MEOX2, MESP1, MESP2, MGA, MIDEAS, MIER1, MIER2, MIER3, MITF, MIXL1, MKX, MLX, MLXIP, MLXIPL, MNT, MNX1, MSC, MSGN1, MSX1, MSX2, MTA1, MTA2, MTA3, MTF1, MXD1, MXD3, MXD4, MXI1, MYB, MYBL1, MYBL2, MYC, MYCL, MYCN, MYF5, MYF6, MYNN, MYOD1, MYOG, MYRF, MYT1, MYT1L, MZF1, NANOG, NANOGP8, NCOA2, NEUROD1, NEUROD2, NEUROD4, NEUROD6, NEUROG1, NEUROG2, NEUROG3, NFAT5, NFATC1, NFATC2, NFATC3, NFATC4, NFE2L2, NFE2L3, NFIA, NFIB, NFIC, NFIL3, NFIX, NFKB1, NFKB2, NFKBIA, NFKBIB, NFKBID, NFKBIE, NFKBIL1, NFKBIZ, NFX1, NFXL1, NHLH1, NHLH2, NOBOX, NONO, NOTO, NPAS1, NPAS2, NPAS3, NPAS4, NR0B1, NR0B2, NR1D1, NR1D2, NR1H2, NR1H3, NR1H4, NR1I2, NR1I3, NR2C1, NR2C2, NR2E1, NR2E3, NR2F1, NR2F2, NR2F6, NR3C1, NR3C2, NR4A1, NR4A2, NR4A3, NR5A1, NR5A2, NR6A1, NRF1, NRL, NSD2, OLIG1, OLIG2, OLIG3, ONECUT1, ONECUT2, ONECUT3, OSR1, OSR2, OTP, OTX1, OTX2, OVOL1, OVOL2, OVOL3, PATZ1, PAX1, PAX2, PAX3, PAX4, PAX5, PAX6, PAX7, PAX8, PAX9, PBX1, PBX2, PBX3, PBX4, PDX1, PEG3, PGR, PHOX2A, PHOX2B, PHTF1, PHTF2, PITX1, PITX2, PKNOX1, PKNOX2, PLAG1, PLAGL1, PLAGL2, POGZ, POU1F1, POU2F1, POU2F2, POU2F3, POU3F1, POU3F2, POU3F3, POU3F4, POU4F1, POU4F2, POU4F3, POU5F1, POU5F1B, POU5F2, POU6F1, POU6F2, PPARA, PPARD, PPARG, PPP1R13L, PROP1, PROX1, PROX2, PRRX1, PRRX2, PSPC1, PTF1A, PURA, PURB, PURG, RARA, RARB, RARG, RAX, RAX2, RBAK, RBPJ, RBPJL, RC3H2, RCOR2, RCOR3, REL, RELA, RELB, RERE, REST, RFX1, RFX2, RFX3, RFX4, RFX5, RFX6, RFX7, RFX8, RFXANK, RFXAP, RHOXF1, RHOXF2, RHOXF2B, RLF, RORA, RORB, RORC, RREB1, RUNX1, RUNX2, RUNX3, RXRA, RXRB, RXRG, SALL1, SALL2, SALL3, SALL4, SATB1, SATB2, SCRT1, SCRT2, SCX, SEBOX, SHOX, SHOX2, SIM1, SIM2, SIX1, SIX2, SIX3, SIX4, SIX5, SIX6, SMAD1, SMAD2, SMAD3, SMAD4, SMAD5, SMAD6, SMAD7, SMAD9, SNAI1, SNAI2, SNAI3, SNAPC4, SOHLH1, SOHLH2, SOX1, SOX10, SOX11, SOX12, SOX13, SOX14, SOX15, SOX17, SOX18, SOX2, SOX21, SOX3, SOX30, SOX4, SOX5, SOX6, SOX7, SOX8, SOX9, SP1, SP110, SP2, SP3, SP4, SP5, SP6, SP7, SP8, SP9, SPDEF, SPI1, SPIB, SREBF1, SREBF2, SRF, SRY, ST18, STAT1, STAT2, STAT3, STAT4, STAT5A, STAT5B, STAT6, TADA2A, TAL1, TAL2, TBP, TBPL1, TBPL2, TBR1, TBX1, TBX10, TBX15, TBX18, TBX19, TBX2, TBX20, TBX21, TBX22, TBX3, TBX4, TBX5, TBX6, TBXT, TCF12, TCF15, TCF21, TCF23, TCF25, TCF3, TCF4, TCF7, TCF7L1, TCF7L2, TCFL5, TEAD1, TEAD2, TEAD3, TEAD4, TEF, TFAM, TFAP2A, TFAP2B, TFAP2C, TFAP2D, TFAP2E, TFAP4, TFCP2, TFCP2L1, TFDP1, TFDP2, TFE3, TFEB, TFEC, TGIF1, TGIF2, TGIF2LX, TGIF2LY, THAP1, THAP10, THAP11, THAP12, THAP2, THAP3, THAP4, THAP5, THAP6, THAP7, THAP8, THAP9, THRA, THRB, TLX1, TLX2, TLX3, TONSL, TOX, TOX2, TOX3, TOX4, TP53, TP63, TP73, TPRX1, TRERF1, TRPS1, TSC22D1, TSC22D2, TSC22D3, TSC22D4, TSHZ1, TSHZ2, TSHZ3, TWIST1, TWIST2, UBP1, UBTF, UBTFL1, UNCX, USF1, USF2, UTF1, VAX1, VAX2, VDR, VENTX, VEZF1, VSX1, VSX2, WIZ, WT1, XBP1, YBX1, YBX2, YBX3, YY2, ZBED1, ZBED2, ZBED3, ZBED4, ZBED5, ZBED6, ZBTB1, ZBTB11, ZBTB12, ZBTB14, ZBTB16, ZBTB17, ZBTB18, ZBTB2, ZBTB20, ZBTB21, ZBTB22, ZBTB24, ZBTB25, ZBTB26, ZBTB32, ZBTB34, ZBTB35, ZBTB37, ZBTB39, ZBTB40, ZBTB41, ZBTB42, ZBTB43, ZBTB44, ZBTB45, ZBTB46, ZBTB47, ZBTB48, ZBTB49, ZBTB5, ZBTB6, ZBTB7A, ZBTB7B, ZBTB7C, ZBTB8B, ZC3H4, ZC3H6, ZC3H8, ZEB1, ZEB2, ZFAT, ZFHX2, ZFHX3, ZFHX4, ZFP1, ZFP14, ZFP2, ZFP28, ZFP3, ZFP30, ZFP37, ZFP41, ZFP42, ZFP57, ZFP62, ZFP64, ZFP69, ZFP69B, ZFP82, ZFP90, ZFP91, ZFP92, ZFPM1, ZFPM2, ZFX, ZFY, ZGLP1, ZGPAT, ZHX1, ZHX2, ZHX3, ZIC1, ZIC2, ZIC3, ZIC4, ZIC5, ZIK1, ZIM2, ZIM3, ZKSCAN1, ZKSCAN2, ZKSCAN3, ZKSCAN4, ZKSCAN5, ZKSCAN7, ZKSCAN8, ZNF10, ZNF100, ZNF101, ZNF107, ZNF112, ZNF114, ZNF117, ZNF121, ZNF124, ZNF132, ZNF133, ZNF134, ZNF135, ZNF136, ZNF138, ZNF14, ZNF140, ZNF141, ZNF142, ZNF143, ZNF146, ZNF148, ZNF154, ZNF155, ZNF157, ZNF16, ZNF160, ZNF165, ZNF169, ZNF17, ZNF174, ZNF175, ZNF177, ZNF18, ZNF180, ZNF181, ZNF182, ZNF184, ZNF189, ZNF19, ZNF195, ZNF197, ZNF2, ZNF20, ZNF200, ZNF202, ZNF205, ZNF208, ZNF211, ZNF212, ZNF213, ZNF214, ZNF215, ZNF217, ZNF219, ZNF22, ZNF221, ZNF222, ZNF223, ZNF224, ZNF225, ZNF226, ZNF227, ZNF229, ZNF23, ZNF230, ZNF232, ZNF233, ZNF234, ZNF235, ZNF236, ZNF239, ZNF24, ZNF248, ZNF25, ZNF250, ZNF251, ZNF253, ZNF254, ZNF256, ZNF257, ZNF26, ZNF260, ZNF263, ZNF264, ZNF266, ZNF267, ZNF268, ZNF273, ZNF274, ZNF275, ZNF276, ZNF277, ZNF28, ZNF280A, ZNF280B, ZNF280C, ZNF280D, ZNF281, ZNF282, ZNF283, ZNF284, ZNF286A, ZNF287, ZNF292, ZNF296, ZNF3, ZNF30, ZNF300, ZNF302, ZNF304, ZNF311, ZNF316, ZNF317, ZNF319, ZNF32, ZNF320, ZNF322, ZNF324, ZNF324B, ZNF329, ZNF331, ZNF333, ZNF334, ZNF335, ZNF337, ZNF33A, ZNF33B, ZNF34, ZNF341, ZNF343, ZNF345, ZNF347, ZNF35, ZNF350, ZNF354A, ZNF354B, ZNF354C, ZNF358, ZNF362, ZNF366, ZNF37A, ZNF382, ZNF383, ZNF384, ZNF391, ZNF394, ZNF396, ZNF397, ZNF398, ZNF404, ZNF407, ZNF408, ZNF41, ZNF410, ZNF414, ZNF415, ZNF416, ZNF417, ZNF418, ZNF419, ZNF420, ZNF423, ZNF425, ZNF426, ZNF429, ZNF43, ZNF430, ZNF431, ZNF432, ZNF433, ZNF436, ZNF438, ZNF439, ZNF44, ZNF440, ZNF441, ZNF442, ZNF443, ZNF444, ZNF445, ZNF446, ZNF449, ZNF45, ZNF451, ZNF454, ZNF460, ZNF461, ZNF462, ZNF467, ZNF468, ZNF469, ZNF470, ZNF471, ZNF479, ZNF48, ZNF480, ZNF483, ZNF484, ZNF485, ZNF487, ZNF490, ZNF491, ZNF492, ZNF493, ZNF496, ZNF497, ZNF500, ZNF501, ZNF502, ZNF506, ZNF507, ZNF510, ZNF511, ZNF512, ZNF512B, ZNF513, ZNF514, ZNF516, ZNF517, ZNF518A, ZNF518B, ZNF519, ZNF521, ZNF524, ZNF525, ZNF526, ZNF527, ZNF528, ZNF529, ZNF530, ZNF532, ZNF534, ZNF536, ZNF540, ZNF541, ZNF543, ZNF544, ZNF546, ZNF547, ZNF548, ZNF549, ZNF550, ZNF551, ZNF552, ZNF554, ZNF555, ZNF556, ZNF557, ZNF558, ZNF559, ZNF560, ZNF561, ZNF562, ZNF563, ZNF564, ZNF565, ZNF566, ZNF567, ZNF568, ZNF569, ZNF57, ZNF570, ZNF571, ZNF572, ZNF573, ZNF574, ZNF575, ZNF576, ZNF577, ZNF578, ZNF579, ZNF580, ZNF581, ZNF582, ZNF583, ZNF584, ZNF585A, ZNF585B, ZNF586, ZNF587, ZNF589, ZNF592, ZNF594, ZNF595, ZNF596, ZNF597, ZNF599, ZNF600, ZNF605, ZNF606, ZNF607, ZNF610, ZNF611, ZNF613, ZNF614, ZNF615, ZNF616, ZNF618, ZNF619, ZNF620, ZNF621, ZNF623, ZNF624, ZNF625, ZNF626, ZNF627, ZNF628, ZNF629, ZNF639, ZNF641, ZNF644, ZNF646, ZNF648, ZNF649, ZNF652, ZNF653, ZNF654, ZNF655, ZNF658, ZNF66, ZNF660, ZNF662, ZNF664, ZNF665, ZNF667, ZNF668, ZNF669, ZNF670, ZNF671, ZNF672, ZNF674, ZNF675, ZNF676, ZNF677, ZNF678, ZNF679, ZNF680, ZNF681, ZNF682, ZNF683, ZNF684, ZNF687, ZNF689, ZNF69, ZNF691, ZNF692, ZNF695, ZNF696, ZNF697, ZNF699, ZNF7, ZNF70, ZNF701, ZNF705A, ZNF705D, ZNF705G, ZNF707, ZNF708, ZNF709, ZNF71, ZNF710, ZNF711, ZNF713, ZNF714, ZNF716, ZNF717, ZNF718, ZNF721, ZNF724, ZNF726, ZNF727, ZNF729, ZNF730, ZNF732, ZNF735, ZNF736, ZNF737, ZNF74, ZNF740, ZNF746, ZNF749, ZNF75A, ZNF75D, ZNF76, ZNF761, ZNF763, ZNF764, ZNF765, ZNF766, ZNF768, ZNF77, ZNF770, ZNF771, ZNF772, ZNF773, ZNF774, ZNF775, ZNF776, ZNF777, ZNF778, ZNF780A, ZNF780B, ZNF782, ZNF784, ZNF785, ZNF786, ZNF787, ZNF789, ZNF79, ZNF790, ZNF791, ZNF792, ZNF793, ZNF799, ZNF8, ZNF80, ZNF800, ZNF805, ZNF808, ZNF81, ZNF813, ZNF814, ZNF816, ZNF823, ZNF827, ZNF829, ZNF83, ZNF835, ZNF836, ZNF837, ZNF84, ZNF841, ZNF844, ZNF845, ZNF846, ZNF85, ZNF853, ZNF860, ZNF875, ZNF878, ZNF879, ZNF880, ZNF883, ZNF891, ZNF90, ZNF91, ZNF92, ZNF93, ZNF98, ZNF99, ZNFX1, ZSCAN1, ZSCAN10, ZSCAN12, ZSCAN16, ZSCAN2, ZSCAN20, ZSCAN21, ZSCAN22, ZSCAN23, ZSCAN25, ZSCAN26, ZSCAN29, ZSCAN30, ZSCAN31, ZSCAN32, ZSCAN4, ZSCAN5A, ZSCAN5B, ZSCAN5C, ZSCAN9, ZXDA, ZXDB, ZXDC

Column: NIHMS1541485-supplement-5.xlsx-hTF_CRISPR_coltron-Supplementary_Table_4_Transcription_Factor_dependencies_in_RMS
Caption: lines with a median CRISPR depletion score of less than −0.4, is available in **Supplemental Table 4**
Genes (1426): ADNP, AHR, AHRR, AIRE, ALX1, ALX3, ALX4, AR, ARGFX, ARID1A, ARID1B, ARID2, ARID3A, ARID3B, ARID3C, ARID4A, ARID5A, ARID5B, ARNT, ARNT2, ARX, ASCL1, ASCL2, ASCL3, ASCL4, ATF1, ATF2, ATF3, ATF4, ATF5, ATF6, ATF6B, ATF7, ATOH1, ATOH7, ATOH8, BACH1, BACH2, BARHL1, BARHL2, BARX1, BARX2, BATF, BATF2, BATF3, BBX, BCL11A, BCL11B, BCL6, BCL6B, BHLHA15, BHLHA9, BHLHE22, BHLHE23, BHLHE40, BHLHE41, BMAL1, BMAL2, BNC2, BSX, CAMTA1, CAMTA2, CARHSP1, CBFB, CDC5L, CDIP1, CDX1, CDX2, CDX4, CEBPA, CEBPB, CEBPD, CEBPE, CEBPG, CEBPZ, CERS2, CERS3, CERS4, CERS5, CERS6, CIC, CLOCK, CREB1, CREB3, CREB3L1, CREB3L2, CREB3L3, CREB3L4, CREB5, CREBL2, CREM, CRX, CSDC2, CSDE1, CTCF, CTCFL, CUX1, CUX2, DBP, DBX1, DBX2, DDIT3, DEAF1, DLX1, DLX2, DLX3, DLX4, DLX5, DLX6, DMBX1, DMRT1, DMRT2, DMRT3, DMRTA1, DMRTA2, DMRTB1, DMRTC2, DMTF1, DNAJC1, DNAJC2, DPRX, DRGX, DUXA, E2F1, E2F2, E2F3, E2F4, E2F5, E2F6, E2F7, E2F8, E4F1, EAF2, EBF1, EBF2, EBF3, EBF4, EGR1, EGR2, EGR3, EGR4, EHF, ELF1, ELF2, ELF3, ELF4, ELF5, ELK1, ELK3, ELK4, EMX1, EMX2, EN1, EN2, EOMES, ERF, ERG, ESR1, ESR2, ESRRA, ESRRB, ESRRG, ESX1, ETS1, ETS2, ETV1, ETV2, ETV3, ETV4, ETV5, ETV6, ETV7, EVX1, EVX2, FERD3L, FEV, FEZF1, FEZF2, FIGLA, FIZ1, FLI1, FOS, FOSB, FOSL1, FOSL2, FOXA1, FOXA2, FOXA3, FOXB1, FOXB2, FOXC1, FOXC2, FOXD1, FOXD2, FOXD3, FOXD4, FOXD4L1, FOXD4L5, FOXD4L6, FOXE1, FOXE3, FOXF1, FOXF2, FOXG1, FOXH1, FOXI1, FOXI2, FOXJ1, FOXJ2, FOXJ3, FOXK1, FOXK2, FOXL1, FOXL2, FOXM1, FOXN1, FOXN2, FOXN3, FOXN4, FOXO1, FOXO3, FOXO4, FOXO6, FOXP1, FOXP2, FOXP3, FOXP4, FOXQ1, FOXR1, FOXR2, FOXS1, GABPA, GATA1, GATA2, GATA3, GATA4, GATA5, GATA6, GATAD2B, GBX1, GBX2, GCM1, GCM2, GFI1, GLI1, GLI2, GLI3, GLI4, GLIS1, GLIS2, GLIS3, GMEB1, GMEB2, GRHL1, GRHL2, GRHL3, GSC, GSC2, GSX1, GSX2, GTF3A, GZF1, HAND1, HAND2, HBP1, HDX, HELT, HES1, HES2, HES3, HES4, HES5, HES6, HES7, HESX1, HEY1, HEY2, HEYL, HHEX, HIC1, HIC2, HIF1A, HINFP, HIVEP1, HIVEP2, HIVEP3, HLF, HLX, HMBOX1, HMG20A, HMG20B, HMGB1, HMGB2, HMGB3, HMGXB3, HMGXB4, HMX1, HMX2, HMX3, HNF1A, HNF1B, HNF4A, HNF4G, HOMEZ, HOPX, HOXA1, HOXA10, HOXA11, HOXA13, HOXA2, HOXA3, HOXA4, HOXA5, HOXA6, HOXA7, HOXA9, HOXB1, HOXB13, HOXB2, HOXB3, HOXB4, HOXB5, HOXB6, HOXB7, HOXB8, HOXB9, HOXC10, HOXC11, HOXC12, HOXC13, HOXC4, HOXC5, HOXC6, HOXC8, HOXC9, HOXD1, HOXD10, HOXD11, HOXD12, HOXD13, HOXD3, HOXD4, HOXD8, HOXD9, HSF1, HSF2, HSF4, HSFX2, HSFY2, ID1, ID2, ID3, ID4, IKZF1, IKZF2, IKZF3, IKZF4, IKZF5, INSM1, INSM2, IRF1, IRF2, IRF3, IRF4, IRF5, IRF6, IRF7, IRF8, IRF9, IRX1, IRX2, IRX3, IRX4, IRX5, IRX6, ISL1, ISL2, ISX, JARID2, JDP2, JUN, JUNB, JUND, KAT7, KDM5A, KDM5B, KDM5C, KDM5D, KLF1, KLF10, KLF11, KLF12, KLF13, KLF14, KLF15, KLF16, KLF17, KLF2, KLF3, KLF4, KLF5, KLF6, KLF7, KLF8, KLF9, L3MBTL1, L3MBTL4, LBX1, LBX2, LCOR, LCORL, LEF1, LEUTX, LHX1, LHX2, LHX3, LHX4, LHX5, LHX6, LHX8, LHX9, LIN28A, LIN28B, LITAF, LMX1A, LMX1B, LYL1, MAF, MAFA, MAFB, MAFF, MAFG, MAFK, MAX, MAZ, MBD1, MBD2, MBD3, MBD4, MECOM, MECP2, MEF2A, MEF2B, MEF2C, MEF2D, MEIS1, MEIS2, MEIS3, MEOX1, MEOX2, MESP1, MESP2, MGA, MIER3, MITF, MIXL1, MLX, MLXIP, MLXIPL, MNT, MNX1, MSC, MSGN1, MSX1, MSX2, MTA1, MTA2, MTA3, MTF1, MXD1, MXD3, MXD4, MXI1, MYB, MYBL1, MYBL2, MYC, MYCL, MYCN, MYF5, MYF6, MYNN, MYOD1, MYOG, MYRF, MYSM1, MYT1, MYT1L, MZF1, NANOG, NCOR1, NCOR2, NEUROD1, NEUROD2, NEUROD4, NEUROD6, NEUROG1, NEUROG2, NEUROG3, NFAT5, NFATC1, NFATC2, NFATC3, NFATC4, NFE2, NFE2L1, NFE2L2, NFE2L3, NFIA, NFIB, NFIC, NFIL3, NFIX, NFKB1, NFKB2, NFX1, NFXL1, NFYA, NFYB, NFYC, NHLH1, NHLH2, NKX1-1, NKX2-1, NKX3-1, NKX6-1, NOBOX, NOTO, NPAS1, NPAS2, NPAS3, NPAS4, NR0B1, NR0B2, NR1D1, NR1D2, NR1H2, NR1H3, NR1H4, NR1I2, NR1I3, NR2C1, NR2C2, NR2E1, NR2E3, NR2F1, NR2F2, NR2F6, NR3C1, NR3C2, NR4A1, NR4A2, NR4A3, NR5A1, NR5A2, NR6A1, NRF1, NRL, NSD2, OLIG1, OLIG2, OLIG3, ONECUT1, ONECUT2, ONECUT3, OSR1, OSR2, OTP, OTX1, OTX2, OVOL1, OVOL2, OVOL3, PATZ1, PAX1, PAX2, PAX3, PAX4, PAX5, PAX6, PAX7, PAX8, PAX9, PBRM1, PBX1, PBX2, PBX3, PBX4, PDX1, PGR, PHOX2A, PHOX2B, PIAS1, PIAS2, PIAS3, PIAS4, PITX1, PITX2, PITX3, PKNOX1, PKNOX2, PLAG1, PLAGL1, PLAGL2, PMS1, POU1F1, POU2F1, POU2F2, POU2F3, POU3F1, POU3F2, POU3F3, POU3F4, POU4F1, POU4F2, POU4F3, POU5F1, POU5F1B, POU6F1, POU6F2, PPARA, PPARD, PPARG, PRDM1, PRDM12, PRDM13, PRDM14, PRDM15, PRDM16, PRDM2, PRDM4, PRDM5, PRDM6, PRDM8, PRDM9, PROP1, PROX1, PROX2, PRRX1, PRRX2, PTF1A, RARA, RARB, RARG, RAX, RAX2, RBAK, RCOR1, RCOR2, RCOR3, REL, RELA, RELB, REPIN1, RERE, REST, RFX1, RFX2, RFX3, RFX4, RFX5, RFX6, RFX7, RHOXF1, RHOXF2B, RNF138, RORA, RORB, RORC, RREB1, RUNX1, RUNX2, RUNX3, RXRA, RXRB, RXRG, SALL1, SALL2, SALL3, SALL4, SATB1, SATB2, SCRT1, SCRT2, SCX, SEBOX, SETDB1, SETDB2, SHOX, SHOX2, SIM1, SIX1, SIX2, SIX3, SIX4, SIX5, SIX6, SMAD1, SMAD2, SMAD3, SMAD4, SMAD5, SMAD6, SMAD7, SMAD9, SMARCE1, SNAI1, SNAI2, SNAI3, SNAPC4, SOHLH1, SOHLH2, SOX1, SOX10, SOX11, SOX12, SOX13, SOX14, SOX15, SOX17, SOX18, SOX2, SOX21, SOX3, SOX30, SOX4, SOX5, SOX6, SOX7, SOX8, SOX9, SP1, SP100, SP110, SP140, SP140L, SP2, SP3, SP4, SP5, SP6, SP7, SP8, SP9, SPDEF, SPI1, SPIB, SPIC, SPZ1, SREBF1, SREBF2, SRF, SRY, SSRP1, ST18, STAT1, STAT2, STAT3, STAT4, STAT5A, STAT5B, STAT6, SUB1, TADA2A, TADA2B, TAL1, TAL2, TBR1, TBX1, TBX10, TBX15, TBX18, TBX19, TBX2, TBX20, TBX21, TBX22, TBX3, TBX4, TBX5, TBX6, TBXT, TCF12, TCF15, TCF21, TCF23, TCF3, TCF4, TCF7, TCF7L1, TCF7L2, TEAD1, TEAD2, TEAD3, TEAD4, TEF, TERB1, TERF1, TERF2, TFAM, TFAP2A, TFAP2B, TFAP2C, TFAP2D, TFAP2E, TFAP4, TFCP2, TFCP2L1, TFDP1, TFDP2, TFDP3, TFE3, TFEB, TFEC, TGIF1, TGIF2, TGIF2LX, TGIF2LY, THAP1, THAP10, THAP11, THAP12, THAP2, THAP3, THAP4, THAP5, THAP6, THAP7, THAP8, THAP9, THRA, THRB, TLX1, TLX2, TLX3, TOX, TOX2, TOX3, TOX4, TP53, TP63, TP73, TRERF1, TRPS1, TSC22D1, TSC22D2, TSC22D3, TSC22D4, TSHZ1, TSHZ3, TTF1, TUB, TULP1, TULP2, TULP3, TULP4, TWIST1, TWIST2, UBP1, UBTF, UBTFL1, UNCX, USF1, USF2, USF3, VAX1, VAX2, VDR, VENTX, VEZF1, VSX1, VSX2, WT1, XBP1, YBX1, YBX2, YBX3, YY1, YY2, ZBED1, ZBED2, ZBED3, ZBED4, ZBTB1, ZBTB10, ZBTB11, ZBTB12, ZBTB14, ZBTB16, ZBTB17, ZBTB18, ZBTB2, ZBTB20, ZBTB21, ZBTB24, ZBTB25, ZBTB26, ZBTB3, ZBTB32, ZBTB33, ZBTB34, ZBTB35, ZBTB37, ZBTB38, ZBTB4, ZBTB40, ZBTB41, ZBTB42, ZBTB43, ZBTB44, ZBTB45, ZBTB46, ZBTB47, ZBTB48, ZBTB49, ZBTB6, ZBTB7A, ZBTB7B, ZBTB7C, ZBTB8A, ZEB1, ZEB2, ZFAT, ZFHX3, ZFHX4, ZFP1, ZFP14, ZFP2, ZFP28, ZFP3, ZFP30, ZFP36, ZFP36L1, ZFP37, ZFP41, ZFP42, ZFP57, ZFP62, ZFP64, ZFP69, ZFP69B, ZFP82, ZFP90, ZFP91, ZFP92, ZFPM1, ZFPM2, ZFX, ZFY, ZGLP1, ZHX1, ZHX2, ZHX3, ZIC1, ZIC2, ZIC3, ZIC4, ZIC5, ZIK1, ZIM2, ZIM3, ZKSCAN1, ZKSCAN2, ZKSCAN3, ZKSCAN4, ZKSCAN5, ZKSCAN7, ZKSCAN8, ZMIZ1, ZMIZ2, ZNF10, ZNF100, ZNF101, ZNF107, ZNF112, ZNF114, ZNF117, ZNF12, ZNF121, ZNF124, ZNF132, ZNF133, ZNF134, ZNF135, ZNF136, ZNF138, ZNF14, ZNF140, ZNF141, ZNF142, ZNF143, ZNF146, ZNF148, ZNF154, ZNF155, ZNF157, ZNF16, ZNF160, ZNF165, ZNF169, ZNF17, ZNF174, ZNF175, ZNF177, ZNF18, ZNF180, ZNF181, ZNF182, ZNF184, ZNF189, ZNF19, ZNF195, ZNF197, ZNF2, ZNF20, ZNF200, ZNF202, ZNF205, ZNF207, ZNF208, ZNF211, ZNF212, ZNF213, ZNF214, ZNF215, ZNF217, ZNF219, ZNF22, ZNF221, ZNF222, ZNF223, ZNF224, ZNF225, ZNF226, ZNF227, ZNF229, ZNF23, ZNF230, ZNF232, ZNF233, ZNF234, ZNF235, ZNF236, ZNF239, ZNF24, ZNF248, ZNF25, ZNF250, ZNF251, ZNF253, ZNF254, ZNF256, ZNF257, ZNF26, ZNF263, ZNF264, ZNF266, ZNF267, ZNF268, ZNF273, ZNF274, ZNF275, ZNF276, ZNF277, ZNF28, ZNF280D, ZNF281, ZNF282, ZNF283, ZNF284, ZNF285, ZNF286A, ZNF287, ZNF292, ZNF296, ZNF3, ZNF30, ZNF300, ZNF302, ZNF304, ZNF311, ZNF317, ZNF318, ZNF319, ZNF32, ZNF320, ZNF322, ZNF324, ZNF324B, ZNF329, ZNF331, ZNF333, ZNF334, ZNF335, ZNF337, ZNF33A, ZNF33B, ZNF34, ZNF341, ZNF343, ZNF345, ZNF347, ZNF35, ZNF354A, ZNF354B, ZNF354C, ZNF358, ZNF362, ZNF366, ZNF367, ZNF37A, ZNF382, ZNF383, ZNF384, ZNF391, ZNF394, ZNF396, ZNF397, ZNF398, ZNF407, ZNF408, ZNF41, ZNF410, ZNF414, ZNF415, ZNF416, ZNF417, ZNF418, ZNF419, ZNF420, ZNF423, ZNF425, ZNF426, ZNF429, ZNF43, ZNF430, ZNF431, ZNF432, ZNF433, ZNF436, ZNF439, ZNF44, ZNF440, ZNF441, ZNF442, ZNF443, ZNF444, ZNF445, ZNF446, ZNF449, ZNF45, ZNF454, ZNF460, ZNF461, ZNF467, ZNF468, ZNF470, ZNF471, ZNF473, ZNF479, ZNF48, ZNF480, ZNF483, ZNF484, ZNF485, ZNF486, ZNF490, ZNF491, ZNF492, ZNF493, ZNF496, ZNF497, ZNF500, ZNF501, ZNF502, ZNF503, ZNF506, ZNF507, ZNF510, ZNF512B, ZNF513, ZNF514, ZNF516, ZNF517, ZNF519, ZNF521, ZNF524, ZNF526, ZNF527, ZNF528, ZNF529, ZNF530, ZNF532, ZNF534, ZNF536, ZNF540, ZNF541, ZNF543, ZNF544, ZNF546, ZNF547, ZNF548, ZNF549, ZNF550, ZNF551, ZNF552, ZNF554, ZNF555, ZNF556, ZNF557, ZNF558, ZNF559, ZNF560, ZNF561, ZNF562, ZNF563, ZNF564, ZNF565, ZNF566, ZNF567, ZNF568, ZNF569, ZNF57, ZNF570, ZNF571, ZNF572, ZNF573, ZNF574, ZNF575, ZNF576, ZNF577, ZNF579, ZNF580, ZNF581, ZNF582, ZNF583, ZNF584, ZNF585A, ZNF585B, ZNF586, ZNF587, ZNF589, ZNF592, ZNF593, ZNF594, ZNF596, ZNF597, ZNF599, ZNF600, ZNF606, ZNF607, ZNF610, ZNF611, ZNF613, ZNF614, ZNF615, ZNF616, ZNF619, ZNF620, ZNF621, ZNF623, ZNF624, ZNF625, ZNF626, ZNF627, ZNF628, ZNF629, ZNF630, ZNF639, ZNF641, ZNF646, ZNF648, ZNF649, ZNF652, ZNF653, ZNF655, ZNF658, ZNF660, ZNF662, ZNF664, ZNF665, ZNF667, ZNF668, ZNF669, ZNF670, ZNF671, ZNF672, ZNF674, ZNF675, ZNF676, ZNF677, ZNF678, ZNF679, ZNF680, ZNF681, ZNF682, ZNF683, ZNF684, ZNF687, ZNF688, ZNF689, ZNF691, ZNF692, ZNF695, ZNF696, ZNF697, ZNF699, ZNF7, ZNF70, ZNF700, ZNF701, ZNF703, ZNF705A, ZNF705D, ZNF705G, ZNF706, ZNF707, ZNF708, ZNF709, ZNF71, ZNF710, ZNF711, ZNF713, ZNF714, ZNF716, ZNF717, ZNF726, ZNF732, ZNF736, ZNF737, ZNF74, ZNF740, ZNF746, ZNF749, ZNF75A, ZNF75D, ZNF76, ZNF763, ZNF764, ZNF765, ZNF766, ZNF768, ZNF77, ZNF770, ZNF771, ZNF772, ZNF773, ZNF774, ZNF775, ZNF776, ZNF777, ZNF778, ZNF780A, ZNF780B, ZNF782, ZNF783, ZNF784, ZNF785, ZNF786, ZNF787, ZNF789, ZNF79, ZNF790, ZNF791, ZNF792, ZNF793, ZNF799, ZNF8, ZNF80, ZNF800, ZNF805, ZNF808, ZNF81, ZNF813, ZNF814, ZNF816, ZNF821, ZNF823, ZNF827, ZNF83, ZNF831, ZNF836, ZNF837, ZNF84, ZNF841, ZNF844, ZNF845, ZNF846, ZNF85, ZNF852, ZNF860, ZNF865, ZNF875, ZNF878, ZNF879, ZNF880, ZNF90, ZNF91, ZNF92, ZNF93, ZNF98, ZNF99, ZPR1, ZSCAN1, ZSCAN10, ZSCAN12, ZSCAN16, ZSCAN2, ZSCAN20, ZSCAN21, ZSCAN22, ZSCAN23, ZSCAN25, ZSCAN26, ZSCAN29, ZSCAN30, ZSCAN31, ZSCAN32, ZSCAN4, ZSCAN5A, ZSCAN5B, ZSCAN9, ZXDA, ZXDB, ZXDC, ZZZ3

Column: NIHMS1541485-supplement-5.xlsx-RH4_EssentialCRTFs-Gene; NIHMS1541485-supplement-5.xlsx-TFGenesets-RH4_EssentialCRTFs
Caption: lines with a median CRISPR depletion score of less than −0.4, is available in **Supplemental Table 4**
Genes (20): CDC5L, FOXM1, FOXO1, GABPA, HINFP, JUN, MYC, MYCN, MYOD1, MYOG, NFYB, PAX3, PITX3, RARA, SIX2, SOX8, SP1, YY1, ZNF143, ZNF217

Column: NIHMS1541485-supplement-5.xlsx-TFGenesets-RH4_Top50prct_Binding
Caption: lines with a median CRISPR depletion score of less than −0.4, is available in **Supplemental Table 4**
Genes (75): ATF3, ATF4, CDC5L, CREB3, DMRT2, E2F1, E2F4, ETS1, ETV5, FOSL2, FOXF1, FOXM1, FOXO1, GABPA, GLI3, GZF1, HIF1A, HINFP, HSF1, JDP2, JUN, LHX2, MAF, MEOX1, MSC, MSX2, MYC, MYCN, MYOD1, MYOG, NFE2L2, NFIB, NFYB, NR2F2, NR3C1, PAX3, PITX2, PITX3, PKNOX1, PKNOX2, POU4F1, PPARA, PRDM4, RARA, RELA, RORA, RXRA, SIX2, SNAI1, SNAI2, SOX8, SOX9, SP1, SP3, SREBF1, SREBF2, STAT2, TBX15, TCF12, TCF7L1, TCF7L2, TEAD2, TFAP4, TGIF1, XBP1, YBX1, YY1, ZBTB3, ZBTB6, ZEB1, ZNF143, ZNF217, ZNF263, ZNF384, ZNF410
